Paper: PMC10889325
Source: Rummagene, which extracts columns of genes from supplementary tables. Genes are given as human symbols even where the study used another organism, and not in the table's order.

Column: ijms-25-02127.nxml-Table_3-Gene_Name
Genes (14): AKT1, AR, CCND1, CXCL8, ESR1, FOS, IL6, JUN, MAPK14, NR3C1, RELA, TGFB1, TNF, TP53
